Paper: PMC9724443 (part 1 of 3)
Source: Rummagene, which extracts columns of genes from supplementary tables. Genes are given as human symbols even where the study used another organism, and not in the table's order.

Column: 12864_2022_9043_MOESM4_ESM.xlsx-A3SS-Unnamed_1
Caption: In this study, we obtained 12,51**4**  Additional file 4: Table S3. Differentially AS events identified in SOL and EDL
Genes (56): ARRB2 CAMTA1 CCNJ CDK13 CEP95 CHD9 DCAF1 DTX3 ELF2 FAH FAM133B GLUL HIPK2 IKZF2 ING4 IPO13 KANK2 KANSL3 LARP4 LINS1 LRRC28 MACROH2A1 MBD4 MITF MSI2 MTMR14 MTSS2 MYSM1 MZF1 NPTN OLFML2B PCBP4 PDLIM5 PDLIM7 PHF21A POGZ PPM1J RAB9A RASAL2 RBFOX1 RMDN1 RNF181 RPL28 RPL3L SAAL1 SETD5 SHPRH SLC26A6 SLC39A14 TAF3 TCF7L2 TLE2 TLE4 TRIP12 ZEB1 ZMIZ2

Column: 12864_2022_9043_MOESM4_ESM.xlsx-A5SS-geneSymbol
Caption: In this study, we obtained 12,51**4**  Additional file 4: Table S3. Differentially AS events identified in SOL and EDL
Genes (34): ATP1B4 DDX46 DVL2 EPS15 EXOG GIGYF1 HUWE1 IPO13 LDB1 LIMCH1 LTN1 MMD NRP2 PHKA1 POLR2H POLRMT PPP3CB PRP4K PTPN13 RBBP5 RNF214 RNF220 SCAF11 SLC10A3 SLC4A2 SMARCA1 SMARCD3 SORCS2 STYXL1 TIAL1 TNNT1 USP28 WDR26 ZNF207

Column: 12864_2022_9043_MOESM4_ESM.xlsx-MXE-geneSymbol
Caption: In this study, we obtained 12,51**4**  Additional file 4: Table S3. Differentially AS events identified in SOL and EDL
Genes (60): ACSS3 APAF1 ARFGAP3 ATXN10 BAG6 BEST3 BTBD1 BTF3L4 C2CD5 CAMK2G CCDC91 CILK1 COL11A2 CRTC3 DDX17 DIS3L EPS15L1 ERGIC2 EXOC2 FBXO22 GABBR1 GPAT3 HERPUD1 KCTD3 KDM6A KDM7A KIF7 LONP2 MAN2A2 MFGE8 MICAL3 MSRB3 NAV3 NEDD1 NNT PGPEP1 PPIP5K1 PPP6R2 PSEN1 PTGES3 PTPN21 PXK RANGAP1 RBFOX2 RLIG1 RNF115 RYR3 SKIC8 SLC29A1 SLC66A2 SLC8A3 STON2 STRN3 TMEM184A TNXB UBE2V2 USP13 VARS2 VPS50 ZBTB49

Column: 12864_2022_9043_MOESM4_ESM.xlsx-RI-geneSymbol
Caption: In this study, we obtained 12,51**4**  Additional file 4: Table S3. Differentially AS events identified in SOL and EDL
Genes (85): ABLIM3 ACADVL ADAMTSL2 ANKRD11 ARHGAP28 ARPC4 ASTE1 ATP2A1 ATP5PB ATP9B BLTP2 CAMK2A CAPN1 CARS2 CCPG1 CCT5 CD81 CHD3 CHRD CHST15 CLOCK COL6A1 CPEB4 CUL1 DHX38 DUSP22 EFS EIF4A1 FARP2 FGFR4 FLAD1 FMNL1 FXR1 GGA2 GNAI1 GRN HSF1 HYOU1 IMP4 ISCA2 ITIH4 ITPA KANK2 KDM4B KIAA1191 LMO7 LTN1 MAPRE3 METTL22 MOSPD3 MTF2 NADSYN1 NBEAL2 NSD1 NT5C2 NUMA1 NUP188 P3H1 PBLD PFKL PHKA1 PIK3R6 PODXL2 POLR3H PPARGC1B PRP4K PRPF6 RCC2 RENBP SAFB2 SLC12A4 SLC25A25 SLC35B1 SNRK STYXL1 TIAL1 TJP1 TMEM115 TMEM131L TPP2 UQCRC1 USP9X VCL VPS41 ZNF250

Column: 12864_2022_9043_MOESM4_ESM.xlsx-SE-geneSymbol
Caption: In this study, we obtained 12,51**4**  Additional file 4: Table S3. Differentially AS events identified in SOL and EDL
Genes (743): AAGAB ABCC9 ABI1 ABI2 ABLIM1 ABLIM3 ACAD10 ACAT1 ACCS ACE ACOT8 ACOX1 ACSS3 ADAM33 ADAMTS6 ADAMTSL3 ADAMTSL4 ADD3 ADGRE5 ADGRL2 ADH5 ADNP ADPGK AFDN AGFG1 AGRN AHCTF1 AIDA AIF1L AKAP9 ALDH6A1 ALDOA ALMS1 AMMECR1L AMOTL1 ANAPC15 ANKFY1 ANKIB1 ANKRD11 ANKRD12 ANKS3 ANO10 ANO8 AP2M1 APC APLP2 ARHGAP21 ARHGEF1 ARHGEF11 ARID1B ARIH2 ARL1 ARL6 ARMCX1 ARMCX5 ARVCF ASB18 ASPDH ATE1 ATG4D ATG5 ATM ATP2B1 ATP6V1G1 ATP8A1 ATPSCKMT ATXN10 ATXN2 ATXN7L1 B3GALT1 BCAT2 BCL2L12 BCL9 BCL9L BCLAF1 BCLAF3 BDP1 BEND7 BEST3 BET1 BIN1 BIRC6 BPNT1 BTBD8 C18orf21 C19orf44 C1orf74 C2CD5 CACNA1S CAMK2B CAMSAP2 CAMTA2 CAPN3 CARM1 CASP10 CAST CASZ1 CCDC117 CCDC180 CCDC93 CDC14A CDC42BPA CDKAL1 CEBPG CFLAR CHST15 CHUK CIB1 CIITA CKM CLASP2 CLNS1A CLP1 CLSTN1 CLTA CMTR1 CNOT1 CNOT2 COL15A1 COL6A3 COQ2 COX7B CPED1 CPNE1 CREB3 CRYZL1 CSDE1 CSNK1A1 CSNK2A2 CTIF CTSB CTTN CUTA CYB561D1 CYBC1 CYLD CYP20A1 DARS1 DCAF6 DCAF8 DCUN1D2 DCUN1D3 DDB2 DDX39B DDX47 DDX55 DERA DGKH DHRS4 DHX30 DHX32 DIP2C DLG1 DMD DMWD DMXL1 DNAJB14 DNAJB6 DNAJC13 DNAJC15 DOCK9 DPP4 DPY19L4 DRG1 DST DSTN DTNA DUSP18 DUSP22 DYNC2H1 DYRK1A DYSF DZIP3 EAPP EBAG9 EDEM2 EDNRA EFEMP1 EGF EHBP1 EIF2AK2 EIF4G3 EMSY EP400 EPB41 EPB41L4A EPN1 EPS15 ERBB4 ERG ERGIC3 ERMARD EXOC2 EXOC6B EXOC7 EXOSC2 EXOSC5 EXOSC9 EXTL1 FAM53C FAN1 FARP1 FASTK FASTKD5 FBXL3 FBXL5 FBXO22 FBXO25 FBXO30 FBXO31 FBXO40 FBXW4 FGF1 FHOD3 FKBP5 FLNC FNDC3B FOCAD FOXRED1 FZR1 GABBR1 GADD45G GALNT11 GAPVD1 GAS7 GATAD2A GCLC GCN1 GEMIN2 GEMIN4 GFUS GIGYF1 GIT2 GLUL GNPDA2 GNPNAT1 GOLGB1 GPHN GPRC5C GPS2 GPX4 GSE1 GSTCD GTF2I HACE1 HDAC3 HDAC7 HDAC9 HDGFL3 HERC1 HERC2 HERC4 HIPK3 HJV HK3 HLTF HMCN1 HMCN2 HMOX2 HNRNPH3 HNRNPK HOMER2 HSDL2 HSPG2 HUWE1 HYOU1 IDE IDH3B IDUA IFRD2 IKZF2 ILF3 ILRUN IMMT INTS12 IPO11 IQSEC1 IQSEC2 IRAG1 ISCU ITCH ITGAE ITGB4 ITGB6 ITIH4 ITPR2 IVNS1ABP KANSL1 KANSL3 KAT6B KAT7 KIAA1217 KIF13A KIF16B KIF1C KIF21B KLF12 KLHL13 KSR1 KTN1 LARP1B LATS1 LDB3 LGALS8 LIAS LIMS2 LMF2 LMO7 LONRF3 LPCAT4 LPIN1 LRCH3 LRP10 LRRC2 LRRC28 LRRC39 LRRFIP2 LTBP4 LUC7L LY9 LYST MADD MALT1 MAMSTR MAN2A2 MAP2K7 MAP3K3 MAP4 MAP4K3 MAP4K4 MAP7D1 MAPK8IP3 MAPK9 MAPKAP1 MAPT MAST2 MBD1 MBD5 MBIP MBNL1 MBNL2 MBTD1 MDC1 MDN1 MED16 MEF2A MEF2D MEGF8 MEMO1 MERTK METTL23 MGA MGRN1 MICAL3 MINDY3 MLH3 MLIP MME MPDZ MPHOSPH9 MRPL48 MRPS5 MSH2 MSI2 MTHFD2L MTMR1 MTMR3 MTNAP1 MYBPC1 MYCBP2 MYH11 MYH14 MYL1 MYO9B MYSM1 NAA16 NAB2 NAGA NAV1 NAV3 NCOA7 NDRG2 NDUFA6 NEB NEK4 NELFE NEO1 NEURL1 NEXN NFAT5 NFATC1 NFATC3 NFIC NFKBID NFYC NIN NME6 NMNAT3 NMRK2 NOS1 NR1D1 NR1H3 NRIP1 NT5C2 NTAN1 NTN4 NUDT13 NUFIP2 NUP153 OBSCN OCEL1 OGDH OGFOD1 ORC3 ORC6 OSBPL6 OSBPL9 OSER1 OSGEPL1 OXA1L OXNAD1 P3H1 PABPC4 PALLD PAN3 PANK2 PARD3 PARVB PATJ PATL1 PBRM1 PCM1 PDE3B PDE4D PDE4DIP PDLIM3 PDLIM5 PDLIM7 PECAM1 PEX6 PFDN6 PFKFB2 PGAP3 PGM2 PGPEP1 PHACTR4 PHF14 PHF20L1 PHF8 PHKA1 PHKB PHLDB1 PHTF2 PHYH PI16 PI4KA PI4KB PICALM PIGN PIGX PIK3R1 PKD1 PKP4 PLCB4 PLEC PLEKHA2 PLEKHJ1 PLGRKT POC5 POLD3 POLG POLH POLR2H POLRMT POMT1 POPDC2 PPFIA4 PPFIBP1 PPHLN1 PPIG PPIP5K1 PPIP5K2 PPM1A PPM1J PPP1R12A PPP1R1B PPP1R3B PPP1R8 PPP2R1B PPP2R3C PPP3CA PPP3CB PPP4R2 PRELID2 PRKAA1 PRKD1 PRKDC PRMT7 PRP4K PRPF39 PRRC2C PRSS23 PTK2 PTPN2 PTPN3 PTPRM PTS PUM1 PUM2 PUS1 PXK PXN QRICH1 QTMAN R3HDM1 RAB28 RAD52 RALGAPA2 RANBP3 RAP1GDS1 RAPGEF2 RBFOX1 RBM39 RBM5 RCBTB1 RCBTB2 RCOR3 RECK REEP1 REV1 REXO1 REXO5 RFESD RFX1 RFX7 RFXANK RHOQ RHOT1 RIC8B RIPK1 RLIG1 RMDN1 RNASE4 RNF145 RNF149 RNF214 RNF38 ROCK1 RPL22 RPL3L RPS6KA2 RPS6KB2 RPS6KC1 RSRC2 RTKN RTN4 RUFY2 RXYLT1 SACS SART3 SCAF11 SCMH1 SEC11A SEC22A SEC24B SECISBP2 SELENOP SEMA3G SEMA6A SETD5 SGCE SH3D19 SH3GLB1 SH3PXD2A SHISA4 SHISA5 SIK2 SIPA1L2 SIRT1 SIRT5 SLC15A4 SLC16A5 SLC25A12 SLC25A29 SLC25A40 SLC30A5 SLC35A1 SLC35B3 SLC35H1 SLC38A4 SLC39A14 SLC39A6 SLC3A2 SLC50A1 SLC6A6 SLC8A1 SLC9A8 SLMAP SLPI SMAD2 SMAD4 SMPX SMYD1 SMYD2 SNRK SNX11 SNX4 SOAT1 SORBS1 SPAG9 SPARCL1 SPG21 SQSTM1 SRPK2 SRSF7 SSBP2 SSR1 ST3GAL3 STAU1 STAU2 STON2 STRN STRN3 STXBP1 STYX STYXL1 SUN1 SUPT20H SVIL SYNE2 SYNE3 SYNPO2L SYNRG TACC2 TAF1D TANC2 TATDN1 TBC1D22A TBL1XR1 TBX1 TCAF1 TCAIM TEAD1 TENT2 THNSL2 THSD8 TIA1 TK2 TLE4 TLN2 TMC8 TMEM126B TMEM147 TMEM150A TMEM39B TMEM52 TMEM87A TMOD3 TMUB2 TNIK TNNC1 TNNT1 TNNT2 TNPO3 TNRC6C TOM1L1 TOM1L2 TP53BP2 TPD52 TPM1 TPM3 TPST2 TRAPPC4 TRIM23 TRIM44 TRIP12 TSEN15 TSHR TSPAN11 TTYH2 TUBGCP4 TYK2 U2AF2 UBE2B UBE2D1 UBE3B UBE3C UBR1 UBR3 UFSP2 UGCG UGGT1 ULK2 UQCC1 UROS USP25 USP3 USP37 USP53 VCL VDAC2 VDAC3 VIT VLDLR VMP1 VPS13A VPS50 VTA1 WBP2 WDR26 WDR62 WNK1 WNK2 WRN WSB2 XPO4 YBX3 YJU2 ZBTB41 ZBTB47 ZDHHC2 ZDHHC6 ZEB2 ZFAT ZFYVE9 ZNF16 ZNF202 ZNF207 ZNF280C ZNF436 ZNF445 ZNF451 ZNF512B ZNF518A ZNF532 ZNF583 ZNF622 ZNF664 ZNF667 ZNF668 ZNF688 ZNF800 ZZZ3

Column: 12864_2022_9043_MOESM5_ESM.xlsx-Additional_file_5-Additional_file_5_Table_S4_Differentially_expressed_genes_identified_in_SOL_and_EDL
Caption: In this study, we obtained 12,**5**  Additional file 5: Table S4. Differentially expressed genes identified in SOL and EDL
Genes (682): A2M AASS ABAT ABCC8 ABCG2 ABLIM1 ABLIM3 ABTB2 ACAA2 ACADL ACKR2 ACKR4 ACSF3 ACTC1 ACTG2 ACTN2 ACTN3 ADAM23 ADAMTS19 ADAMTS20 ADAMTS9 ADCY1 ADGRF5 ADH1C ADIPOQ ADIRF ADORA2B AFAP1L1 AGMAT AGTPBP1 AGTRAP AK1 ALDH2 ALDOA AMPD1 ANK3 ANKRD13B ANKRD2 ANKRD28 ANKRD34A ANXA8 APCDD1 AQP3 AQP7 AR AREG ARHGAP27 ARHGEF15 ARHGEF9 ARID3A ART4 ASB14 ASB16 ASB18 ASB2 ASB4 ASPNAT ASXL3 ATF5 ATP2A1 ATP2A2 ATP2B2 AZIN1 B3GAT2 BAG2 BAIAP2L2 BARD1 BBLN BCL3 BCL6B BFAR BICD1 BIVM BKGD BLTP3A BLVRB BMP5 BPGM BTC BTNL9 C10orf62 C11orf52 CA3 CA4 CACNA2D3 CAMK2D CARNS1 CASKIN1 CASP10 CASQ2 CASTOR2 CATSPER4 CCDC60 CCDC85A CCN3 CCNYL1 CD248 CD300LG CD59 CD83 CD9 CDC14A CDH15 CDIN1 CDKN1A CDKN3 CDON CERS6 CFAP298-TCP10L CFAP68 CFB CHRDL1 CHRDL2 CHRNA1 CHRNA6 CILP2 CIT CLCF1 CLDND2 CNIH3 CNR1 CNRIP1 CNTFR CNTN1 CNTNAP5 COL11A2 COL25A1 COL4A3 COQ10B COQ8A COXFA4L2 CP CPLX1 CPT2 CSF3 CSKMT CSRNP3 CSRP3 CUX2 CYB5R3 CYP27A1 CYP2S1 DACT2 DBX2 DDI2 DDIT4 DDIT4L DDO DDR1 DDX25 DEPP1 DGKH DHCR7 DHRS4 DHRS7 DIRAS2 DKK3 DLG2 DLG3 DLL4 DMRT2 DNAJA4 DNAJB4 DNMT1 DTNB DUSP10 DUSP14 DUSP29 DUSP5 DUSP8 DZIP3 EFNA5 EGF EGFL6 EGLN3 EMB EML1 EN1 EN2 ENDOD1 ENHO ENO3 ENOX1 EPAS1 EPDR1 EPHA3 EPHA5 ERBIN EREG ERFE ESRRB EXOC6 EXTL1 EXTL2 FABP3 FAM228A FAM78A FBLN7 FBXL4 FBXW7 FERMT3 FGF6 FGF9 FHDC1 FIGN FLRT3 FNTB FOS FOXO6 FRAS1 FRK FRMD5 FRZB FSD1L FUZ FZD10 FZD4 GAB2 GABRB2 GADD45B GADD45G GAL3ST3 GALNT17 GAMT GAPDH GATA2 GATD3 GBE1 GBX1 GDAP1 GDF1 GDF11 GDNF GIPC2 GK GOLGA7B GPA33 GPAM GPAT3 GPCPD1 GPD2 GPI GPR137C GPR157 GPR4 GPRC5C GPS2 GPX2 GRAMD2A GRIA4 GRID2IP GRIFIN GRIK2 GRK4 H2AC12 HACD1 HBB HBEGF HCN2 HDAC8 HDAC9 HDHD5 HES4 HEXIM1 HEY1 HOGA1 HOMER2 HOXA13 HOXD1 HOXD8 HPN HRH4 HS3ST3B1 HS3ST5 HSBP1L1 HSD17B6 HSD3B7 HSPA12B HSPA6 HSPB3 HSPB6 ICAM2 ID1 ID4 IGSF1 IGSF23 IGSF9B IL34 IL6R INPP5F INPP5J IRF8 IRX3 IRX5 ITGA11 ITGB6 ITGB8 ITGBL1 ITPRIPL1 IZUMO1 JAM2 KBTBD13 KCNC4 KCNE1 KCNJ8 KCNMA1 KCNN2 KCNQ5 KCNS3 KCTD4 KHDRBS2 KIAA1217 KIAA2013 KIF26B KLHL21 KLHL23 KLHL38 KPNA3 KPNA7 KRT8 KRT80 LAD1 LAMC3 LDAF1 LDHA LDHB LIMK1 LIN7B LINGO1 LIPT2 LIX1 LMCD1 LMNTD1 LMOD1 LMX1B LNX1 LONRF1 LPL LRFN3 LRP2 LRRC30 LRRC38 LRRC52 LYRM7 LYVE1 MAF MANEAL MAP1B MAP9 MAPRE1 MAPRE2 MASP1 MAST2 MAST4 MAVS MBOAT2 MDGA2 ME1 MED12L MEIS1 METTL21C MGAM2 MICU3 MLXIP MME MPPED2 MRAP2 MRPL10 MRPS16 MRPS6 MSTN MTFR1L MTMR11 MTMR8 MTURN MUSK MYBPC2 MYBPC3 MYH13 MYH2 MYH7 MYH7B MYH8 MYL10 MYL11 MYL12B MYL2 MYL3 MYLK2 MYLK3 MYO1H MYO5B MYOG MYOM3 MYOZ1 MYOZ2 MZB1 NAALAD2 NDRG4 NDST3 NEDD4 NELL2 NFE2L3 NHERF2 NKAIN1 NKD1 NOTCH4 NOVA1 NPAS1 NR2F1 NR4A2 NRG4 NRXN1 NT5C2 NTMT2 NTN5 NTRK2 NUDT13 NUDT15 NUDT19 NXPH4 OSBPL6 OXTR P2RY2 PALMD PAM PAPPA2 PAQR9 PAX6 PAX9 PC PCDH11X PCDH12 PDE3B PDE7A PDGFA PDLIM1 PDLIM7 PDZD2 PEBP4 PFKFB1 PFKFB3 PFKL PFKM PGAM2 PGAP6 PGK1 PGM1 PGM2L1 PGP PHF21B PHKA1 PHKA2 PHKB PHKG1 PIGH PIK3C2G PIK3CA PIK3R3 PITX1 PKM PKP2 PLAAT3 PLCD4 PLCXD3 PLEKHB1 PLEKHF1 PLEKHH1 PLIN1 PLIN5 PLPP7 PLXNB3 PMP2 PNCK POGLUT2 POLH PPFIA4 PPP1R36 PPP1R3G PPP3CA PRDM16 PRKAG3 PRKCA PRKG1 PRMT8 PROB1 PROCR PROM1 PROX1 PRR32 PRR33 PRSS36 PSME1 PTER PTGR2 PTHLH PTPN1 PTPN3 PVALB PWWP3B PYGM RAB12 RAB3B RABGGTA RASGEF1C RASL11B RCAN1 RDH16 RFLNA RFLNB RFX2 RGCC RGS2 RHOBTB1 RIPOR2 RNF150 RNF183 RNF34 RORC RSPO3 SACK1G SACK1H SALL2 SATB1 SATB2 SBK2 SCN4B SDR16C5 SEMA3E SEMA3G SEPTIN11 SERPINF1 SETDB1 SFRP4 SGK2 SH2D3A SH3YL1 SHOX2 SIM1 SIM2 SLC16A5 SLC16A9 SLC1A4 SLC20A2 SLC22A3 SLC23A1 SLC25A45 SLC26A6 SLC29A2 SLC2A5 SLC31A2 SLC35F1 SLC35G1 SLC37A4 SLC38A2 SLC38A4 SLC3A2 SLC41A1 SLC41A3 SLC4A3 SLC5A3 SLC5A4 SLC60A2 SLC6A6 SLC6A8 SLC7A5 SLC7A8 SLFNL1 SLITRK2 SLN SMIM8 SMOC1 SMPDL3A SMPDL3B SMYD2 SNAP91 SOD3 SORCS1 SORD SOX6 SPATA20 SPATA31F1 SPATA4 SPRY4 SPSB4 SSH3 ST8SIA5 STARD7 STK17B STK26 STRA6 STRBP STXBP5L STYXL1 SYCP2 SYT12 TACR1 TAL2 TBC1D1 TBC1D9 TBKBP1 TBX1 TBX2 TBX3 TCAF1 TCEAL1 TECRL TEKT1 TEX9 TFRC TGM1 THBS2 THBS4 THRB TIGD4 TIGD7 TIMP4 TLE2 TMC7 TMCC2 TMEM107 TMEM266 TMEM269 TMEM65 TMEM88 TNNC1 TNNC2 TNNI1 TNNI2 TNNT1 TOM1L1 TP73 TPI1 TPM1 TPM3 TPPP TPPP3 TRARG1 TREM1 TRIM7 TRIP6 TRNAU1AP TRPM4 TSHR TTC39A TTLL11 TTLL4 TTLL7 UBALD2 UCP3 UGT8 UNC5A UNC5B UQCR10 USP13 USP35 VDR VSNL1 VWA7 VWA8 WDR46 WEE1 WNT4 WNT5B XPO4 ZBTB1 ZDHHC2 ZFAND4 ZFHX3 ZIC1 ZIC2 ZIC3 ZIC4 ZMYND10 ZNF219 ZNF367 ZNF385B ZNF385D ZNF488 ZNF501 ZNF503 ZNF668

Column: 12864_2022_9043_MOESM6_ESM.xlsx-cor_all_0_9-Unnamed_1
Caption: sample and used for further analysis. Among 1294 differential AS (DAS) events, more than 7**6**  Additional file 6: Table S5. Profiling of regulatory splicing correlation network in SOL and EDL
Genes (52): ARB2A CDK13 CELF1 CELF2 DDX17 DDX5 DHX9 ESRP2 FMR1 FXR1 FXR2 HNRNPA1 HNRNPM HNRNPU KHDRBS2 MAGOH MBNL1 MBNL2 MBNL3 MYOD1 NOVA1 NOVA2 NSRP1 PTBP1 PUF60 RAVER2 RBFOX1 RBFOX2 RBFOX3 RBM10 RBM15B RBM5 RBM7 RBMX REST RNPS1 RSRC1 SAP18 SLU7 SMU1 SRRM4 SRSF12 SRSF2 SRSF6 SRSF9 STRAP THRAP3 TIA1 TRA2B WTAP ZBTB7A ZC3H10

Column: 12864_2022_9043_MOESM6_ESM.xlsx-cor_all_0_9-Unnamed_3
Caption: sample and used for further analysis. Among 1294 differential AS (DAS) events, more than 7**6**  Additional file 6: Table S5. Profiling of regulatory splicing correlation network in SOL and EDL
Genes (586): AAGAB ABCC9 ABI1 ABLIM3 ACCS ACE ACOX1 ACSS3 ADAMTS6 ADAMTSL3 ADAMTSL4 ADD3 ADH5 ADPGK AFDN AGRN AHCTF1 AIF1L ALDH6A1 ALMS1 AMOTL1 ANKIB1 ANKRD11 ANKRD12 ANKS3 ANO10 ANO8 AP2M1 APC ARHGAP21 ARHGAP28 ARHGEF11 ARHGEF9 ARID1B ARIH2 ARL6 ARMCX1 ARMCX5 ARVCF ASB18 ASPDH ATP1B4 ATP2A1 ATP2B1 ATP5PB ATP8A1 ATP9B ATPSCKMT ATXN10 ATXN2 ATXN7L1 B3GALT1 BCAT2 BCL2L12 BCL9 BCLAF1 BCLAF3 BDP1 BEST3 BIN1 BIRC6 BLTP2 BPNT1 BTC C18orf21 C1orf74 C2CD5 CAMK2A CAMK2B CAMSAP2 CAMTA2 CARS2 CCDC117 CCDC180 CCDC93 CCNJ CCPG1 CD81 CDC14A CDKAL1 CEBPG CEP95 CFLAR CHD6 CHD9 CHRD CHST15 CIB1 CIT CKM CLASP2 CLNS1A CLOCK CLP1 CLTA CNOT1 CNOT2 COL15A1 COL6A1 COX7B CREB3 CRYZL1 CSDE1 CSNK1A1 CSNK2A2 CTH CTSB CTTN CUTA CYLD DARS1 DCAF6 DCAF8 DCUN1D2 DCUN1D3 DDB2 DDX39B DDX47 DDX55 DERA DGKH DHRS4 DHX30 DHX38 DIP2C DIS3L DLAT DMWD DMXL1 DNAJB6 DNAJC13 DNAJC15 DRG1 DST DSTN DTNA DTNB DTX3 DUSP18 DUSP22 DYSF DZIP3 EDEM2 EEFSEC EFEMP1 EGF EHBP1 EIF2AK2 EIF4A1 EIF4G3 ELF2 EMSY EP400 EPN1 EPS15 ERBB4 ERG ERGIC3 ERMARD EXOC6B EXOC7 EXOSC2 EXOSC5 EXOSC9 EXTL1 FAM133B FAM53C FAN1 FARP1 FARP2 FASTK FASTKD5 FBXL5 FBXO22 FBXO25 FBXO30 FBXO40 FBXW4 FGFR4 FHOD3 FLNC FMNL1 FOXRED1 FZR1 GABBR1 GALNT11 GEMIN2 GFUS GIGYF1 GLUL GNPNAT1 GOLGB1 GPHN GPS2 GSE1 GSTCD GTF2I HDAC9 HERC2 HIPK2 HIPK3 HJV HMBOX1 HNRNPH3 HNRNPK HSF1 HUWE1 HYOU1 IDE IDH3B IDUA IFRD2 IKZF2 ILRUN IMMT IMP4 IPO11 IPO13 IQSEC1 IQSEC2 ISCA2 ISCU ITCH ITIH4 ITPA ITPR2 IVNS1ABP KANK2 KAT6B KDM4B KIAA1217 KIF13A KIF1C KLF12 KLHL13 KSR1 KTN1 LARP1B LARP4 LATS1 LDB3 LGALS8 LIMS2 LINS1 LMF2 LMO7 LONRF3 LPIN1 LRCH3 LRPPRC LRRC2 LRRC28 LRRC39 LRRFIP2 LTN1 LUC7L LYST MACROH2A1 MAMSTR MAN2A2 MAP2K7 MAP3K3 MAP4 MAP4K4 MAP7D1 MAPK8IP3 MAPK9 MAPKAP1 MAST2 MBIP MBNL1 ME3 MED16 MEF2D MGA MGRN1 MICAL3 MITF MLIP MMD MME MPDZ MPHOSPH9 MRPL48 MSI2 MTMR1 MTMR14 MTMR3 MTNAP1 MYBPC1 MYH11 MYH2 MYL1 MYSM1 NAA16 NAA35 NAGA NAV3 NCOA6 NDRG2 NDUFA6 NEB NEK4 NELFE NEO1 NEXN NFAT5 NFATC3 NFIC NFKBID NFYC NIN NMNAT3 NOS1 NOX5 NR1D1 NRIP1 NRP2 NSD1 NT5C2 NTAN1 NTN4 NUDT13 NUMA1 OBSCN OCEL1 OGDH OGFOD1 ORC6 OSBPL6 OSBPL9 OSER1 OXNAD1 P3H2 PABPC4 PALLD PARD3 PARVB PATL1 PBRM1 PCM1 PDE3B PDE4D PDE4DIP PDLIM3 PDLIM5 PDLIM7 PFKFB2 PGAP3 PGPEP1 PHF14 PHF21A PHKA1 PHKB PHLDB1 PI16 PI4KA PI4KB PICALM PIGX PIK3R6 PKD1 PKM PKP4 PLCB4 PLEC PLEKHJ1 PLGRKT POC5 PODXL2 POGZ POLH POLR3H POLRMT POMT1 POPDC2 PPFIA4 PPFIBP1 PPHLN1 PPIC PPIP5K1 PPIP5K2 PPM1J PPP1R12A PPP1R1B PPP2R1B PPP2R3C PPP3CA PPP3CB PPP4R2 PRELID2 PRKAA1 PRKD1 PROS1 PRP4K PRPF39 PRPF6 PRRC2C PTBP1 PTK2 PTPN3 PTPRM PXN QRICH1 QTMAN R3HDM1 RAB28 RAB9A RAD52 RAF1 RALGAPA2 RALGPS1 RANBP3 RASAL2 RBM39 RCBTB1 RCBTB2 RCC2 RECK REEP1 RENBP REXO1 RFX1 RFXANK RHOQ RHOT1 RIC8B RIPK1 RLIG1 RMDN1 RNASE4 RNF149 RNF214 RNF220 RNF38 ROCK1 RPAP2 RPL3L RPS6KA2 RPS6KB2 RPS6KC1 RTKN RTN4 RUFY2 RXYLT1 SACS SART3 SCAF11 SCMH1 SEC11A SECISBP2 SEMA3G SEMA6A SETD5 SH3D19 SH3PXD2A SIK2 SIPA1L2 SIRT5 SLC10A3 SLC12A4 SLC15A4 SLC25A12 SLC25A25 SLC25A29 SLC25A40 SLC26A6 SLC35A1 SLC38A4 SLC39A14 SLC3A2 SLC50A1 SLC6A6 SLC8A1 SLC9A8 SLMAP SMAD4 SMPX SMYD1 SNRK SNX24 SNX4 SOAT1 SORBS1 SORBS2 SPAG9 SPG21 SRPK2 SRSF7 STAU1 STAU2 STON2 STRN STRN3 STYX STYXL1 SUN1 SUPT20H SVIL SYNPO2L TAF1D TANC2 TATDN1 TBC1D22A TBL1XR1 TBX1 TCAIM TEAD1 TENT2 THSD8 TJP1 TK2 TLN2 TMC8 TMEM115 TMEM126B TMEM131L TMEM147 TMEM150A TMEM39B TMEM87A TMOD3 TNIK TNNC1 TNNT1 TNNT2 TNRC6C TOM1L1 TOM1L2 TPD52 TPM1 TPM3 TPP2 TPST2 TRIM23 TRIP12 TSEN15 TSPAN11 TTC21B TYK2 U2AF2 UBE2B UBE2D1 UBE3C UBR1 UBR3 ULK2 UQCC1 UROS USP3 VCL VDAC2 VDAC3 VIT VLDLR VMP1 VPS13A VTA1 WBP2 WDR26 WDR62 WNK1 WNK2 WRN WSB2 XPO4 YBX3 ZBTB47 ZEB1 ZFAT ZFYVE9 ZMIZ2 ZNF16 ZNF207 ZNF250 ZNF436 ZNF451 ZNF512 ZNF512B ZNF532 ZNF583 ZNF622 ZNF664 ZNF688 ZNF800 ZZZ3

Column: 12864_2022_9043_MOESM13_ESM.xlsx-Sheet1-Additional_file_13_Table_S10_All_primer_used_in_this_study
Caption: relative RNA expression. All primer used in this study was shown in Additional file **13**  Additional file 13: Table S10. All primer used in this study
Genes (7): METTL3 MYH2 MYH4 MYH7 NEB PDE4DIP ZNF280D

Column: 12864_2022_9043_MOESM10_ESM.xlsx-A3SS-Unnamed_1
Caption: consistent with the previous study in the METTL3 knockdown model (Fig. 5D) (Additional file **10**)  Additional file 10: Table S9. Differentially AS events identified in si-METTL3 cells
Genes (122): ABCG4 ABLIM3 ADAM17 AHCYL2 ALS2 AMPD2 APBB2 APBB3 APC ARHGEF2 ARIH2 ATF6 ATG7 ATP6V0A1 BAHD1 BOC CACNA2D1 CCNL2 CDC7 CDK13 CELF1 CENPE CEP57 CEP95 CHRNA1 CIP2A CKM DAZAP1 DCLK2 DOCK7 DPM1 DTX3 ECM2 EIF4ENIF1 EIF4G3 ELF2 ENOX2 ERMARD FAM135A FOXP4 FXR1 GSE1 GSPT1 GYG2 HDAC5 HHAT HIRA IL1R1 ISLR KIF1B KIF20A KIRREL1 LARP4 LENG8 LIMA1 LINS1 LRRFIP2 MAP4K4 MBD4 MCM10 METTL22 MSH4 MSI2 MTMR14 MYO19 NCAM1 NCKAP1 NKTR NPTN OGT OSBPL2 PDLIM5 PHF6 PNPLA8 PPP6R3 PRKCSH PRXL2A PSMB10 PSME3IP1 PTDSS2 RAB4A RABGAP1 RANBP3 RASAL2 RBBP5 RFC1 RPL11 RPL28 RPL3 SCAF4 SEC16A SEC24A SEPTIN11 SEPTIN2 SETD5 SFXN2 SLC39A13 SMARCB1 SPATA7 SRRM1 SSX2IP STAT5A STAU1 SUN1 TCAIM TCF12 TLE4 TMEM259 TRIP12 TUT4 UAP1 UQCRC1 USP28 USP48 VCL WDR47 WRAP53 WWP1 ZMYND11 ZNF280C ZNF583 ZNF7

Column: 12864_2022_9043_MOESM10_ESM.xlsx-A5SS-geneSymbol
Caption: consistent with the previous study in the METTL3 knockdown model (Fig. 5D) (Additional file **10**)  Additional file 10: Table S9. Differentially AS events identified in si-METTL3 cells
Genes (68): AMIGO3 ARMCX2 ATXN2 CALD1 CAPN10 CHMP2B DDX39B EPB41L2 EPS15 FBXL3 FGFR1 FKBP15 HSPB6 HUWE1 HYOU1 IGDCC4 ITFG2 KIFC3 KYAT3 MBD1 MEF2C MOCOS MRPS15 MTRR MYCBP2 NR3C1 NRP1 NUBP2 NUDT16L1 NUP98 ODF2 PAAF1 PARD3 PARP9 PGAP2 PHKA1 PIGO POLRMT PRP4K PSEN1 R3HDM1 RAP1GDS1 RBBP5 RBMS1 RNF214 RRP1B SEC31A SLC4A7 SMG7 STRADA TAX1BP1 TBC1D9B TCF4 TEDC1 THUMPD1 TIAL1 TRAK1 TRAPPC13 TRIM37 TRIT1 UBAC1 USF2 VAMP7 VCL VRK2 XPO7 ZNF512B ZNF740

Column: 12864_2022_9043_MOESM10_ESM.xlsx-MXE-geneSymbol
Caption: consistent with the previous study in the METTL3 knockdown model (Fig. 5D) (Additional file **10**)  Additional file 10: Table S9. Differentially AS events identified in si-METTL3 cells
Genes (430): ABCD3 ABHD16A ABLIM3 ACADM ACAT1 ACBD3 ACP1 ACRBP ADGRE5 ANAPC15 ANKRD1 AP1M1 AP2A2 AP2S1 ARB2A ARHGEF2 ARHGEF6 ARID4B ARID5A ARIH2 ARPP21 ASH1L ASMTL BABAM2 BBS7 BBX BIN1 BSCL2 BTF3 BTRC C2CD2 CACNA2D1 CACNB1 CACNB3 CALU CAMTA2 CAPN10 CCDC50 CCM2 CCNY CCT5 CD109 CD151 CD164 CD44 CDC25B CDC25C CDKN3 CELF1 CFAP20DC CFLAR CHD1L CHFR CHL1 CHP1 CHRNG CLEC16A CLN3 CLN6 CLPTM1L CNOT2 COL6A3 COPS5 CPEB2 CPT1A CRLF1 CSDE1 CSPG4 CSPP1 DAB2 DAG1 DAPK1 DCBLD2 DCLK1 DCTN3 DCTN4 DDX3X DDX60 DGCR8 DGUOK DHDDS DHDH DICER1 DLG1 DNAJB6 DNAJC10 DNAJC2 DNAJC24 DOCK9 DOHH DPAGT1 DPM1 DYNC1I2 DYNC2LI1 ECHDC2 EIF4E2 EIF4G1 EIPR1 ENO1 EPB41L2 ERBB2 ERBIN ERCC8 ERGIC2 EWSR1 EXOC1 EXOSC1 EXOSC2 EYA3 EYA4 FAAH FAM168B FARSA FASTK FAXC FBXL20 FBXO22 FBXW4 FILIP1 FOXJ3 GALK2 GALNT11 GEMIN2 GLG1 GLT8D2 GNB1L GPBP1 GPR108 GRK3 GRK5 GSK3B GSR GSTZ1 GTF2H3 GYS1 HACE1 HACL1 HADH HAUS6 HECTD2 HEMK2 HERC4 HERPUD1 HEXB HIVEP1 HMBS HNRNPM HPF1 HPS4 HSD17B12 HSPA4 IDE IL18 ILRUN ING3 INTS7 ITGA10 KDM3A KIAA0319L KIF2A KLHL23 KTN1 LASP1 LDB3 LENG8 LIN7C LMAN2L LMNA LMO7 LOX LRRC28 LRRFIP2 LTN1 MADD MAGED1 MAP4 MAP4K4 MAPK9 MAPKAP1 MARCHF5 MARCHF6 MARK3 MBOAT2 MCUR1 MEAF6 MED12 MED21 MEF2A MEIOB MEIS1 MEMO1 METTL5 MFF MFSD1 MGMT MIDN MIPEP MKRN2 MLF2 MLIP MLLT1 MMP23B MNAT1 MOB1B MORF4L1 MOSPD1 MOV10 MPDZ MPHOSPH9 MRPL18 MRPL37 MRPS18A MTDH MTRR MUSK MYBPH MYL9 MYO10 MYO1E MYOT MYOZ2 NAV3 NBR1 NCAM1 NDUFS4 NEB NEXN NFIC NFU1 NIN NIPA2 NLE1 NPAS2 NPC2 NRAP NT5C2 NUMB OAZ1 OCIAD2 ODF2L OLA1 OXNAD1 PALLD PALM2AKAP2 PAN3 PARD3 PDHX PDLIM3 PDLIM5 PDLIM7 PHF2 PHF20L1 PHKA1 PHKG2 PHLDB2 PHTF2 PHYHD1 PIGN PIK3C3 PITPNB PKD1 PLEKHA4 PLEKHM2 PLOD1 PLPP5 PMS1 PNPO POLB PPA1 PPP2R5C PPP6R1 PPRC1 PRELID2 PREPL PRPF40A PRRC2C PRXL2B PSMB1 PSMC6 PSMD13 PSMD5 PSME2 PTCH1 PTPN1 PTPN21 PXK QSER1 RAB9A RABEPK RABL6 RALGPS1 RALGPS2 RASSF1 RBFOX1 RBM18 RBM44 RBX1 RCBTB1 RECK RESF1 RFXANK RHOBTB1 RHOJ RIDA RIPK1 RLF RLIG1 RNF10 RNF121 RNFT1 RPF2 RPGRIP1L RPL17-C18orf32 RPL34 RPS27L RUSC2 RUVBL1 RYK S100A1 SCAF11 SCAP SEC11A SEC24B SECISBP2 SEMA3D SFXN2 SFXN4 SHC1 SKIC8 SKP1 SLC12A4 SLC17A5 SLC22A15 SLC25A1 SLC2A4RG SLC30A6 SLC35A3 SLC41A3 SLC44A1 SLC4A7 SLC5A6 SLC66A2 SLMAP SMAD1 SMOX SMPD4 SNX27 SNX30 SNX6 SORBS2 SPATA6 SPIDR SPPL3 SRPK2 SRSF9 ST13 STK16 STK39 STX10 STXBP4 TADA3 TANGO2 TBC1D31 TCF7L2 TEAD3 TEAD4 TEDC2 TFG THBS3 THOC1 TIMM17B TK2 TLK1 TLK2 TMCO1 TMED10 TMEM141 TMEM184B TMEM209 TMEM50A TMEM87A TNNC1 TNNT2 TOGARAM1 TPK1 TPM1 TPM3 TRAF3IP2 TRAPPC4 TRAPPC6B TRIP6 TSC22D4 TSTD2 TTC21B TUBB TYW3 UBE2Q1 UBE2V2 UBE2Z UBFD1 UCK2 UEVLD UGDH UQCC1 UQCRC1 USF2 USP22 USP25 USP40 UTP25 VPS26C VPS50 VRK2 WASHC5 WDFY1 WDR44 WDR7 WDR82 WDSUB1 WIPI2 WNK1 XPNPEP1 XPO7 ZDHHC2 ZDHHC3 ZFP69B ZFYVE16 ZNF205 ZNF276 ZNF512

Column: 12864_2022_9043_MOESM10_ESM.xlsx-RI-geneSymbol
Caption: consistent with the previous study in the METTL3 knockdown model (Fig. 5D) (Additional file **10**)  Additional file 10: Table S9. Differentially AS events identified in si-METTL3 cells
Genes (117): ADGRL2 AMIGO3 ANKRD11 AP5Z1 ARCN1 ARL8B ARMC5 ARMCX2 ATP13A3 BCLAF1 BORCS8 C1orf74 CARNS1 CCM2 CD276 CEP104 CEP57 CEP68 CHRNB1 CLIP1 CNEP1R1 CNNM1 CNOT2 COL6A1 COPB2 CPEB4 CUL4B DDX39B DERA DRAP1 EIF2AK4 ERLEC1 EXOC2 FAM114A1 FAM3A FHOD1 GALK2 GIT1 GPT HGS HNRNPU HSPA8 IFT25 IMP4 INO80 ITM2B JOSD1 KLF4 LAMB1 LIG1 LMO7 LSM8 LZTR1 MADD MAN2A2 MAZ MOSPD3 MTERF3 MTF2 MTFR1 MTIF3 NADSYN1 NAP1L1 NAV1 NCSTN NDFIP2 NKTR NOC2L NQO2 NRBP2 NT5C2 NUP188 P3H1 PASK PDRG1 PEF1 PFKL PHF10 PI4KA PNKP PPFIA1 PPP1CC PRPF6 PRRC2B PSMA4 PSMB10 QTRT2 RBM25 RIC3 RRP1B RUFY1 SAFB2 SAP30BP SMARCD1 SRRM2 STAU1 STRN4 SUGP2 TACC2 TANGO2 TEAD3 TIAL1 TKFC TMEM181 TPP2 TTC8 TWNK UFD1 USF2 WDR33 WDTC1 YTHDF1 ZBTB17 ZFPL1 ZFR ZNF268 ZNF862
